Paper: PMC7910323
Source: Rummagene, which extracts columns of genes from supplementary tables. Genes are given as human symbols even where the study used another organism, and not in the table's order.

Column: v1.xml-Table_3-Gene
Genes (6): CYP1A2 BDNF POR AHR MLXIPL ABCG2
